Gene lists read by software from the paper's tables and supplementary files (Rummagene). Names were converted to human gene symbols, whatever the organism studied; row order is not kept.

Genes (31): MMP1 CD44 TGFB1 ERBB2 AKT1 NME1 APC MMP11 VCAM1 FGF1 KLK6 BRMS1 CCND1 ITGAX MDM2 HLA-DPB1 MMP14 RHOA BCL2 CCNE1 MSH2 SRC MUC1 JUN VIM MMP7 MMP9 MMP3 SERPINB5 LMNB1 MYC
Column: 6603543a.nxml--Unnamed_0
Caption: FGF1, MMP3, MMP9 and transforming growth factor (TGF)-β. Twenty-five genes were consistently <2-fold downregulated (**Table 1**)  Genes differentially expressed in lymph node micrometastases when compared with matched primary cervical cancersUpregulated in LN metastasesAKTBCL2CSFR1EGFR1FGF1MMP3MMP9TGFBDownregulated in LN metastasesAPCARHABRMS1CCND1CCNE1CD44ERBB2HLA-DPB1ITGAXJUNKLK6LMNB1MDM2MMP1MMP7MMP11MMP14MSH2MUC1MYCNME1SERPINB5SRCVCAM1VIM

Paper: PMC2360010
